Paper: PMC7071748
Source: Rummagene, which extracts columns of genes from supplementary tables. Genes are given as human symbols even where the study used another organism, and not in the table's order.

Column: 12864_2020_6626_MOESM2_ESM.xlsx-Table_S5A-Unnamed_3
Caption: phenotype and genotype data ranged from 33,549 (RDW) to 67,885 (HCT, see Methods, Tables S**2**)  Additional file 2. Twelve supplemental tables supporting findings reported in the main text. Tables cover trait, genotyping, and QC description; ancestry- and trait-specific findings for combined-phenotype lead SNPs; sensitivity analysis of a deletion at the HBA1/2 locus; generalization of previously reported findings to PAGE study populations; and eQTL findings for PAGE lead SNPs in relevant tissue types
Genes (31): ABO ARK2N ATXN2 CCND2 CCND3 CD36 CEBPA CHURC1-FNTB CITED2 DOT1L FADS2 FBXO7 GCDH HBB HFE HK1 IKZF1 KIT MARCHF8 PIEZO1 PRKAG2 PRKCE PSMB5 RBM38 RCL1 SLC12A7 TFR2 TFRC THRB TMPRSS6 TRIM5

Column: 12864_2020_6626_MOESM2_ESM.xlsx-Table_S12-Table_S12_eQTL_information_for_lead_SNPs_and_genes_within_500kb_for_whole_blood_liver_thyroid_and_spleen_tissues_in_GTEx
Genes (438): ABCF2 ABHD4 ABO ABRACL ACAD10 ACHE ACIN1 ACSBG1 ACSF3 ADAMTS13 ADAMTS7 ADAMTSL2 ADAMTSL3 ADM2 AGAP3 AGAP4 AGFG2 AHI1 AHNAK AK3 AK8 AK9 AKAP3 ALDH2 ALOX5 ANKRD11 ANKRD24 ANTKMT AP1G2 APRT ARHGDIG ARK2C ARK2N ARMC2 ARSA ASRGL1 ATXN2 AXIN1 AXIN2 BANP BCL2L2 BEST1 BEST2 BMP7 BRAP BTN1A1 BTN2A1 BTN2A2 BTN3A1 BTN3A2 BTN3A3 BYSL C1QTNF6 CACFD1 CACNA1A CALR CAPN15 CARD10 CBFA2T3 CCAR1 CCND2 CCND3 CD164 CDH15 CDH24 CDT1 CEBPA CEBPE CEBPG CEL CEP57L1 CEP89 CHAF1A CHKB CHPF2 CHRNA3 CHRNA5 CHRNB4 CHST8 CIB2 CIMAP1B CITED2 CMTM5 COL13A1 CPSF7 CPT1B CRABP1 CREB3L3 CRYGN CTCFL CTSH CUX2 CYBA CYTH4 DAD1 DAGLA DAND5 DAPK3 DBH DDX21 DDX31 DDX50 DECR2 DENND6B DEPDC5 DHPS DHRS2 DNAJA4 DNASE2 DPP9 DYRK4 EBI3 EEF2 EFS ELFN2 EPG5 EPHB4 EPO ERP29 FADS1 FADS2 FAM163B FAM234A FARSA FBXL16 FBXO24 FBXO7 FBXW9 FEM1A FEN1 FGF23 FIG4 FOXO3 FOXP4 FRS3 FSD1 FTH1 GAL3ST4 GALNS GALNT11 GALNT8 GBGT1 GCDH GET3 GFI1B GIGYF1 GLIS3 GNB2 GPATCH1 GPC2 GTF3C4 GTF3C5 HAGHL HAUS1 HAUS4 HBA1 HBA2 HBM HBS1L HBZ HDAC10 HECA HECTD4 HFE HK1 HKDC1 HOOK2 HYKK IER2 IFT27 IL17C IL17REL IL25 IL2RB INCENP INSL6 IREB2 JAK2 JMJD8 JPH4 JUNB KATNAL2 KCNA6 KCTD17 KDM4B KDR KIT KLF1 KMT2C LAMTOR4 LINGO1 LOXHD1 LRCH4 LRP10 LRP3 LUC7L MAN2B1 MAP2K2 MAPK11 MAPK12 MAPKAPK5 MARCHF8 MAST1 MDFI MED20 MED22 MEPCE METRN MFNG MICAL1 MIOX MLC1 MORF4L1 MOSPD3 MOV10L1 MPG MPND MPST MRPL28 MRPL52 MRPS10 MSMB MUC3A MVD MYB MYH6 MYH7 MYL2 MYRF NAA25 NACC1 NCAPH2 NCF4 NCOA4 NDUFA9 NFIX NGDN NHLRC4 NME4 NPRL3 NUB1 NUDT19 NYAP1 OAS1 OAS2 OBP2B OR13A1 OXA1L PABPN1 PABPN1L PANX2 PARP11 PCK1 PCOLCE PDGFRA PDIA2 PEPD PGA5 PGAP6 PIAS2 PIAS4 PIEZO1 PIGQ PILRA PILRB PIM3 PLIN3 PLIN4 PLIN5 PLXNB2 PMEPA1 POLR3K POP7 PPIL6 PPP6R2 PRDX2 PRICKLE4 PRKAG2 PRMT5 PRMT8 PSMA4 PSMB5 PSTPIP2 PTPN11 PVALB PVRIG RAB11FIP3 RAB3IL1 RAB40C RABL2B RAC2 RAD23A RAD51AP1 RAE1 RALGDS RASAL1 RASGRF1 RASSF4 RBM23 RBM38 RCL1 REM2 REPS1 REXO4 RFPL2 RGS11 RHBDF1 RHBDL1 RHEB RHOT2 RHPN2 RLN2 RNASEH2A RNF166 RPH3A RPL6 RPL7A RTCB SARDH SAXO4 SBF1 SCGN SCO2 SDHAF2 SEMA6B SERPINE1 SESN1 SH2B3 SH2D7 SH3GL1 SHANK3 SHD SIGLEC15 SIRT6 SKIC8 SLC12A9 SLC14A1 SLC14A2 SLC17A1 SLC17A2 SLC17A3 SLC17A4 SLC22A17 SLC22A31 SLC2A6 SLC5A1 SLC5A4 SLC7A7 SLC7A8 SLC7A9 SMARCD3 SNAI3 SNRNP25 SPATA6L SPG7 SRGN SRRT SSTR3 ST8SIA5 STAG3 STAP2 STOX1 STUB1 STX10 SURF1 SURF2 SURF4 SURF6 SYCE2 SYCE3 SYN3 SYT7 TACR2 TAF8 TBC1D2B TDRD12 TET1 TFEB TFR2 THTPA TICAM1 TIMM23 TIMP3 TIPE1 TMEM116 TMEM138 TMEM216 TMEM258 TMEM72 TMIGD2 TMPRSS6 TNPO2 TRABD TRAFD1 TRAPPC2L TRERF1 TRIM38 TRIM56 TRIP6 TRMT1 TSC1 TSPAN15 TST TUBGCP6 TXLNB TYMP UBXN6 UHRF1 USP49 VAV2 VPS26A VWCE WDR24 WDR83 WDR86 WDR88 WDR90 WFIKKN1 YWHAH ZAN ZBP1 ZBTB24 ZBTB7A ZC3H18 ZCWPW1 ZFAND4 ZFHX2 ZFPM1 ZNF322 ZNF442 ZNF443 ZNF469 ZNF490 ZNF564 ZNF709 ZNF778 ZNF791 ZNF799
